Source: Rummagene, which extracts columns of genes from supplementary tables. Genes are given as human symbols even where the study used another organism, and not in the table's order.

Genes (94): ABCA1, ADD2, ADIPOQ, ADORA1, ANGPT1, ANPEP, APEX1, APOA1, ARG1, ARHGEF6, ATP1A1, ATP2A2, ATP2B1, BDKRB2, BMP10, C1QTNF1, C3, CACNA1D, CASP8, CASZ1, CCN2, CD36, CETP, CFH, CNNM2, CSMD1, CYP2J2, DPP4, DPT, DRD1, EBF1, FBN1, FURIN, GCLC, GHR, GNAI1, GOSR2, GRK4, HFE, HLA-A, HMOX2, IL10, IL12B, INHA, INS, INSR, KCNJ6, KCNMA1, KDR, KIF1C, KL, KLC1, KLF5, LDLR, LIPE, MAP4, MDM4, MEF2A, MMP2, NEDD4L, NR3C1, NT5C2, PAPPA, PDE5A, PEPD, PGR, PIK3CG, PLEKHA7, PNMT, PSMA6, PTPN11, PTPRJ, SCNN1A, SLC12A2, SLC12A3, SLC26A4, SLC4A1, SLC4A2, SLC4A7, SLC6A2, SLC6A4, SLC9A5, SMAD1, SREBF1, STEAP4, TBX3, TGFBR2, TRPC4, UCP2, UMOD, VCAM1, VIP, ZFAT, ZP4
Column: elife-12081-supp3.xlsx-3A-Unnamed_4
Caption: gene analyses and comparisons to other fish gene sets (Table 1, Supplementary files 2, **3A–D**)  (A) List of loci showing strong genetic differentiation between Atlantic and Baltic herring (p<10-10). (B) List of structural changes associated with genetic differentiation between Atlantic and Baltic herring. (C) List of loci showing strong genetic differentiation between spring- and autumn-spawning herring (p<10-10). (D) List of structural changes associated with genetic differentiation between spring- and autumn-spawning herring. (E) Genomic distributions of different categories of SNPs in different delta allele frequency (dAF) bins. Only SNPs called in all populations that had confident annotations were used in this analysis. (F) Non-synonymous substitutions showing strong genetic differentiation, delta allele frequency (dAF) >0.5. (G) Analysis of delta allele frequencies (dAF) for SNPs in 5'UTR and 3'UTR. Only SNPs called in all populations that had confident annotations were used in this analysis. (H) Analysis of delta allele frequencies (dAF) for SNPs within the 5 kb region upstream of start of transcription.DOI: http://dx.doi.org/10.7554/eLife.12081.023

Genes (200): AARS1, ABCE1, ABCG4, ACOT11, ACSF2, ACSL1, ADIPOR2, AGXT2, AIMP1, AKT3, ALDH18A1, ANKFN1, ANKRD6, ANLN, ANO2, ANO5, APOD, ARCN1, ARF4, ARFGAP3, ARL6IP6, ASPG, AXIN2, B3GNT3, BBOF1, BCO2, BECN1, BTF3L4, C1QL3, CABP1, CALR, CALU, CANT1, CBLN2, CBX4, CCNB1, CDC20, CDC42EP3, CELSR2, CENPN, CEP57L1, CIB2, COL14A1, COL1A1, COL1A2, COL24A1, COL8A1, COPA, COPE, COPG2, CRY1, CSRP2, CXCL14, CXCR5, CYP1B1, CYP2J2, CYTH3, DCLK1, DCUN1D4, DEPDC7, DIABLO, DIPK1A, DNMT3B, DPAGT1, DPT, DRC5, DYRK4, EIF4E3, ELOF1, ELOVL7, ENOX1, ERN1, ESYT1, F13A1, FBXW7, FKBP11, FMNL2, FOXP4, FREM2, FRY, FURIN, GADD45A, GMPR, GOLGB1, GOSR2, GPR83, GSN, HAGH, HHIP, HID1, HMBS, HPS5, HRH2, HTRA1, INF2, JPT1, KANK1, KMO, LAMA3, LARGE1, LIM2, LLPH, LPIN1, LRP4, MAST3, MEF2A, MTCL2, MYO10, MYO9A, NAV1, NDUFS1, NEBL, NIF3L1, NMUR1, NPDC1, NSMAF, OGFOD2, OSTC, PAPSS1, PCDH1, PCED1A, PDK3, PEX19, PGR, PHLPP2, PKP3, PLD1, PLEKHA7, PLLP, PLXNB2, PPIP5K1, PPP1R14B, PRF1, PRKAR2A, PRKCSH, PRODH2, PROM2, PRR5, PTPRD, PTPRJ, PTPRS, QPCT, RAB26, RAI14, RAP1GAP2, RASD1, RHAG, RNF151, RORB, RPN2, RPRD2, SAR1B, SLC12A3, SLC16A13, SLC16A2, SLC17A9, SLC29A1, SLC30A7, SLC39A11, SLC43A1, SLC4A1, SLC4A2, SLC50A1, SLC5A6, SLCO3A1, SOCS2, SRP72, ST13, ST3GAL4, STAR, STEAP4, STX5, SURF4, SV2B, SYT14, TANC1, TINAGL1, TM9SF2, TMCC1, TNIK, TNK2, TNNI2, TNNT2, TPD52L2, TRAF3IP2, TRAM1L1, TRIM35, TSPEAR, TXLNB, UBA5, UGDH, UNC13A, USH1G, WASF3, WDFY4, WRN, XPNPEP2, XPNPEP3, YIPF5, ZNF185
Column: elife-12081-supp3.xlsx-3A-Unnamed_5

Genes (496): ABCB9, ABCC9, ACOT7, ACP1, ACSF3, ACTC1, ACTN1, ADA, ADAMTS8, ADCY10, ADGRL3, AEBP2, AHR, AIP, AKNA, ALKAL2, ALLC, AMACR, ANAPC4, ANG, ANKS1A, AP4E1, AQP8, ARFGAP2, ARHGAP10, ARHGEF10L, ASAH1, ATAD2B, ATMIN, ATP2C1, ATP6V1E1, ATRAID, ATXN7, ATXN7L1, BATF, BCAP29, BCKDHB, BCL7A, BDNF, BICD1, BIVM, BNC1, BRF1, BRINP3, BTC, C1QL3, C1QTNF3, CA4, CALCA, CALM1, CAPN9, CAST, CAT, CBLN3, CBR4, CCDC18, CCDC22, CCDC62, CCL4, CCM2, CCNB3, CCSER2, CD276, CDC42BPB, CDH8, CDHR5, CDK13, CDK2AP2, CDK9, CEP128, CFB, CHD7, CHST1, CHST11, CHST15, CLEC18B, CLIP1, CLOCK, CMC2, CNTN3, COG5, COL1A1, COQ8A, CPNE5, CPNE7, CPT2, CRISPLD2, CRY2, CSTF3, CTH, CTNNA2, CTNND2, CTTN, CUX2, CUZD1, CWC25, CYP19A1, CYP1B1, CYP2R1, CYP46A1, DAAM1, DCC, DCDC2, DCUN1D4, DDAH1, DDX55, DENND1A, DENND4B, DENR, DEPDC1B, DEPDC7, DGAT1, DGUOK, DHX38, DIAPH2, DIAPH3, DIPK1A, DIPK1B, DIPK1C, DNAI1, DNAJC5, DPF1, DPH1, DPY19L1, DR1, DUS4L, ECI2, EDEM3, EIF3M, EIF5, ELK4, ELL2, ELOVL7, ENAH, ENOPH1, ENPP5, EPB41L1, EPHB3, EPM2A, ERAL1, ERLIN1, ESPN, EVL, F13A1, FAM120A, FAM177A1, FAM20A, FARS2, FASN, FAT4, FBXW2, FEZ2, FGD4, FGF11, FGF12, FGF6, FNBP1, FNDC1, FNDC4, FOSL2, FOXN3, FRYL, FZD8, GABPB2, GADD45A, GALNT5, GBGT1, GKAP1, GLRX, GLUL, GNAO1, GNG12, GOLGB1, GPC3, GPCPD1, GPER1, GPR153, GPR21, GPR22, GPR88, GRAMD2A, GRIP2, GRM4, GRM8, GSN, GSX2, GTF2A1, GTF2A1L, GZF1, HAUS3, HECW1, HERC2, HERPUD2, HFM1, HK2, HNF4G, HNRNPDL, HOOK1, HOOK3, HPCAL1, HPSE, HSD17B12, HSP90AB1, HTATIP2, HTR4, HYKK, IARS1, IGF1R, IGF2BP1, IL6ST, INSYN2B, IQCH, ITLN1, JUP, KCNJ2, KCNJ3, KCNK13, KDM6B, KIAA1328, KIF1A, KIF2A, KLHL29, L1CAM, L3HYPDH, LAMP5, LARGE2, LARP4B, LCK, LDB2, LLPH, LNX1, LOXL4, LRG1, LRP2, LRP4, LRRK2, LTV1, MAGI1, MAGI2, MAP3K5, MAPK8IP1, MAPKAP1, MARVELD3, MDGA2, MECOM, MED1, MED12, MED22, MED27, MEGF9, MEPCE, METTL15, MGAT5, MKNK1, MMEL1, MMUT, MOB1A, MOXD1, MPHOSPH9, MPND, MPV17, MRPL15, MRPL3, MRPS18C, MTHFSD, MTM1, MTMR1, MYBPC3, MYNN, MYO5B, NAALADL2, NAPB, NCAM2, NCEH1, NCOR1, NDRG3, NEK1, NEK6, NELFA, NELL1, NFIC, NFKBIA, NIBAN2, NME7, NOCT, NOL8, NPHP3, NR1D2, NRDC, NRG1, NRN1, NUDT12, OCIAD2, OLFML2A, OPA1, OPN4, OSBPL2, OTOF, OTUD7A, PAICS, PAK5, PALLD, PAPOLA, PCM1, PCSK6, PDE3A, PDE3B, PDGFRA, PDPR, PENK, PEX16, PGGHG, PGK1, PGP, PHLPP2, PIDD1, PIK3CG, PINX1, PLAG1, PLCB4, PLEKHA5, PNMA1, POLE3, POLI, POLN, PPFIA1, PPM1L, PPP1R13B, PPP1R9B, PPP2R5E, PPTC7, PRC1, PRKAR2A, PRL, PRMT3, PRRG1, PSMD3, PTPN11, PTPRE, PUF60, QKI, QRICH1, QSER1, RAB11FIP2, RAD51AP1, RAD51B, RAI14, RALBP1, RAPGEF2, RASA1, RASL11B, RB1, RGSL1, RHO, RIMS2, RIMS3, RNASEH1, RNF167, RNF170, RNF19B, RNF43, RPL12, RPL7A, RPRD2, RPS13, RUBCN, RUNX1, RXFP3, SBNO1, SCD5, SCFD2, SCN1A, SCN1B, SCN2A, SDR16C5, SEC16B, SEC63, SEMA3C, SEMA4G, SENP3, SERPINA1, SGCB, SGCG, SH3GL1, SH3RF1, SHF, SLAIN2, SLC10A4, SLC22A5, SLC25A25, SLC35C1, SLC38A3, SLC45A2, SLC4A2, SLC4A5, SLC4A7, SLC5A8, SLC6A5, SLC75A1, SLF1, SMAP2, SMARCAL1, SMC6, SMIM13, SNRNP35, SNW1, SOD2, SORD, SOX6, SPATA18, SPON1, SPTAN1, SPTLC2, SRD5A3, ST3GAL4, STAG1, STAP2, STOML2, SUGCT, SURF4, SYNE1, SYPL1, SYT2, TAF11, TAP2, TBC1D13, TBC1D22B, TBC1D25, TBCEL, THADA, THNSL2, TIAM1, TIAM2, TJP1, TLL1, TMEM150C, TMEM165, TMEM18, TMEM252, TMTC1, TMTC2, TMTC3, TMX3, TNIK, TNKS, TNN, TNNI2, TPCN2, TPM3, TRIM54, TRIM62, TRIO, TRMT6, TRPC7, TSHR, TSPAN9, TSPOAP1, TSSK1B, TTLL5, TUFT1, TULP3, UAP1L1, UBE2Q2, UCKL1, UGT8, UHRF2, UNC13B, UNC5D, UNC80, USP10, USP18, USP25, USP46, UVRAG, UVSSA, VCP, VEZF1, WDR4, WIZ, WNT7A, WWOX, XAB2, XKR6, XYLB, ZAR1, ZC3H12A, ZER1, ZFHX3, ZFP36L1, ZFP91, ZMYND11, ZNF286A, ZNF800, ZSCAN22, ZSWIM6, ZZEF1
Column: elife-12081-supp3.xlsx-3C-Unnamed_3

Genes (32): ADGRB1, ANKZF1, AOPEP, BCL2L13, C1QL4, COG5, DCDC2, DENND11, ENOPH1, FGD4, FHDC1, FOXD4L1, GOLGB1, HFE, ITLN1, KLHL33, LRRC8C, NT5DC2, PGM5, POLR1B, PRKAR2A, RGSL1, RHO, SCD5, SEC16B, SLCO1C1, SVEP1, SYNE1, SYNE2, TMEM150C, TRIM16, TSHR
Column: elife-12081-supp3.xlsx-3F-Unnamed_2

Paper: PMC4854517
